Paper: PMC8290614
Gene lists read by software from the paper's tables and supplementary files (Rummagene). Names were converted to human gene symbols, whatever the organism studied; row order is not kept.

Column: 12885_2021_8547_MOESM10_ESM.txt--KEGG_APOPTO
Caption: Additional file 10. Genset of KEGG_APOPTOSIS
Genes (72): AIFM1, AKT1, AKT2, AKT3, APAF1, ATM, BAD, BAX, BCL2, BCL2L1, BID, BIRC2, BIRC3, CAPN1, CAPN2, CFLAR, CHP1, CHP2, CHUK, CYCS, DFFA, DFFB, ENDOD1, ENDOG, EXOG, FADD, IKBKB, IKBKG, IL1A, IL1B, IL1R1, IL1RAP, IL3, IL3RA, IRAK1, IRAK2, IRAK3, IRAK4, MAP3K14, MYD88, NFKB1, NFKBIA, NGF, NTRK1, PIK3CA, PIK3CB, PIK3CD, PIK3CG, PIK3R1, PIK3R2, PIK3R3, PIK3R5, PPP3CA, PPP3CB, PPP3CC, PPP3R1, PPP3R2, PRKACA, PRKACB, PRKACG, PRKAR1A, PRKAR1B, PRKAR2A, PRKAR2B, PRKX, RELA, RIPK1, TNF, TP53, TRADD, TRAF2, XIAP
